Gene lists read by software from the paper's tables and supplementary files (Rummagene). Names were converted to human gene symbols, whatever the organism studied; row order is not kept.

Genes (18): ATXN2L, BAD, EGFR, FOXP3, IDH2, ILF3, MAP3K5, METTL14, MICU1, MRE11, NPRL2, PFKFB3, RBM15, RUNX1, SCYL1, STAT1, TAF15, UBAP2L
Column: nihms-2017949.nxml-Table_1-Substrate

Paper: PMC11867627
